Paper: PMC7732760
Gene lists read by software from the paper's tables and supplementary files (Rummagene). Names were converted to human gene symbols, whatever the organism studied; row order is not kept.

Column: ijn-15-9517.nxml--Formula
Caption: +1. The compositions of the formulations with their actual representative values are shown in **Table 1**  Composition of the 33 CCD for DLX in situ Cubo-GelsLipid Ratio (A)F1F2F3F4F5F6F7F85.05F9F10F11F12F13F14F15
Genes (10): ATP5PF, F10, F11, F12, F2, F3, F5, F7, F8, F9
